Paper: PMC8777915
Gene lists read by software from the paper's tables and supplementary files (Rummagene). Names were converted to human gene symbols, whatever the organism studied; row order is not kept.

Column: molecules-27-00504.nxml--WAMACS
Caption: from the PCA, were selected as the midpoints of each known water band in **Table 1**  Temperature-perturbed water wavelengths of kiwifruit juice in the first [16,29] and the second overtone regions of OH stretch of water [30]First (1300–1600 nm)C1C2C3C4C5C6C7C8C9C10C11C12
Genes (8): C7, C3, C4A, C2, C9, C6, C12orf57, C5
